Paper: PMC8534258
Source: Rummagene, which extracts columns of genes from supplementary tables. Genes are given as human symbols even where the study used another organism, and not in the table's order.

Column: cells-10-02555.nxml--Marker
Caption: of molecular markers and morphology will be introduced and summarized in Table 1 and **Table 2**  Marker molecules for immune cell subtype-specific analysisP2Y12TMEM119Il-69CD45CX3CR1ImmunohistochemistryCCR2Ly6C
Genes (5): CCR2, CX3CR1, P2RY12, PTPRC, TMEM119
